Paper: PMC3514079
Gene lists read by software from the paper's tables and supplementary files (Rummagene). Names were converted to human gene symbols, whatever the organism studied; row order is not kept.

Column: v1.xml-Table_1-Putative_AR_ortholog
Genes (16): NR2C2, ETV5, GSK3B, PTEN, LATS2, RB1, FOXH1, FLNA, FHL2, RELA, CCND1, HEY1, RAD9A, TLE5, SMAD3, APPBP2
